Gene lists read by software from the paper's tables and supplementary files (Rummagene). Names were converted to human gene symbols, whatever the organism studied; row order is not kept.

Genes (874): AAK1, AAMDC, ABCA8, ACADM, ACOT11, ACTA2, ACTC1, ACTG1, ACTR2, ACTR3, ADAMTS6, ADH5, AHI1, AHNAK, AKAP12, AKR7A2, ALKBH7, ALPK2, ANAPC11, ANAPC16, ANP32B, ANP32E, ANXA2, ANXA5, AP2S1, APLP2, APOE, ARF1, ARGLU1, ARID1B, ARL2BP, ARL3, ARL6IP4, ARL6IP5, ARLN, ARPC1A, ARPC2, ARPC3, ARPC5, ARPC5L, ATOX1, ATP5F1A, ATP5F1B, ATP5F1C, ATP5F1D, ATP5F1E, ATP5IF1, ATP5MC1, ATP5MC2, ATP5MC3, ATP5MF, ATP5MG, ATP5MJ, ATP5MK, ATP5PB, ATP5PD, ATP5PF, ATP5PO, ATP6V0B, ATP6V0E1, ATP6V1F, ATP6V1G1, ATRAID, ATXN10, AURKAIP1, AUTS2, B2M, BAD, BANF1, BASP1, BAX, BBLN, BCO2, BEX1, BEX3, BEX4, BMP2, BMP5, BRI3, BRK1, BSG, BTF3, BTG1, BUD31, BZW1, BZW2, C12orf57, C1orf122, CACNA1C, CACNB2, CACYBP, CADPS, CALM1, CALM2, CALM3, CALR, CALU, CAMLG, CAMTA1, CANX, CAPZA2, CAVIN1, CBX1, CBX3, CCDC141, CCND1, CCNI, CCNL2, CCT2, CCT3, CCT4, CCT5, CCT6A, CCT7, CD63, CD81, CD99, CDC42, CDK13, CDKN1B, CENPF, CEP295, CFL1, CFL2, CHCHD1, CHCHD10, CHCHD5, CHD2, CHD4, CHD9, CHKA, CHMP2A, CHMP5, CIAO2B, CISD1, CISD2, CKAP2, CKM, CLIC1, CLK1, CLTA, CMYA5, CNBP, COA3, COL4A2, COMMD6, COPE, COPS9, COPZ1, COX14, COX4I1, COX5A, COX5B, COX6A1, COX6B1, COX6C, COX7A2, COX7B, COX7C, COX8A, COXFA4, CPE, CPEB4, CRABP2, CREM, CRYAB, CSDE1, CSRP2, CSRP3, CTNNA3, CUTA, CYB5R3, CYBA, CYC1, CYCS, DAD1, DBI, DCTN3, DCXR, DDT, DEK, DGKH, DGUOK, DIP2A, DMAC1, DNAJA1, DNAJC8, DNPH1, DOK4, DPH3, DPYSL3, DRAP1, DSP, DSTN, DUT, DYNC1LI1, DYNC2I1, DYNLL1, DYNLRB1, DYNLT1, ECH1, ECHDC2, ECHS1, ECI1, ECI2, EDF1, EEF1A1, EEF1B2, EEF1D, EID1, EIF1, EIF1AY, EIF2S2, EIF3A, EIF3E, EIF3F, EIF3G, EIF3H, EIF3I, EIF3K, EIF3L, EIF3M, EIF5A, EIF6, ELOB, ELOC, EMC10, EMC6, ENDOG, ENO1, ENO3, ENOSF1, ENTREP1, ERBB4, ERH, ERICH1, ETFB, EZR, FABP3, FAM162A, FAM177A1, FAU, FBXO22, FGD6, FIS1, FITM1, FKBP2, FKBP3, FN1, FNBP4, FNIP1, FSIP2, FTH1, FTL, FUNDC2, FXYD1, GADD45GIP1, GAMT, GAPDH, GCNT2, GGCT, GHITM, GLO1, GNAI2, GNAS, GNG5, GOLGA7, GOLGA8A, GPATCH2, GPBP1, GPX4, GRHPR, GSN, GSTM3, GSTO1, GSTP1, GTF2H5, GTF3A, GUK1, GYPC, H1-10, H1-2, H2AJ, H2AZ1, H2AZ2, H3-3A, H3-3B, H4C3, HADHA, HAND1, HDDC2, HEBP2, HERC4, HIGD2A, HINT1, HINT2, HMBOX1, HMGB1, HMGB2, HMGN2, HNRNPA0, HNRNPA1, HNRNPAB, HNRNPF, HNRNPK, HPF1, HSBP1, HSP90AA1, HSP90AB1, HSP90B1, HSPA5, HSPA8, HSPB1, HSPD1, HSPE1, HTRA1, ID1, ID3, IDH2, IFITM3, IGFBP5, INTS6L, INTU, IRX4, ISOC1, ISOC2, ITGB1, ITM2B, ITM2C, JAK1, KANSL1, KCNH7, KDELR1, KGD4, KHDRBS1, KIF5B, KPNB1, KRT18, KRT8, LAGE3, LAMTOR1, LAMTOR2, LAMTOR4, LAMTOR5, LAPTM4A, LAPTM4B, LBH, LDB3, LDHA, LDHB, LENG8, LEPROT, LIX1, LMO7, LPP, LRBA, LSM10, LSM3, LSM4, LTAP1, LUC7L, LUC7L3, LZIC, MAGED2, MANF, MAP1B, MAP1LC3B, MARCKS, MARCKSL1, MASP1, MAT2A, MB, MCUR1, MDH1, MDH2, MDK, MDM4, METTL26, METTL9, MGST3, MICAL3, MICOS10, MIEN1, MIF, MKI67, MMADHC, MOCS2, MORF4L1, MORF4L2, MPC2, MRFAP1, MRPL12, MRPL14, MRPL15, MRPL17, MRPL18, MRPL20, MRPL28, MRPL33, MRPL36, MRPL41, MRPL47, MRPL51, MRPL54, MRPL55, MRPL57, MRPS15, MRPS18B, MRPS21, MRPS26, MRPS34, MRPS6, MSN, MT-ATP6, MT-CO1, MT-CO2, MT-CO3, MT-CYB, MT-ND1, MT-ND2, MT-ND3, MT-ND4, MT-ND4L, MTPN, MYBPC3, MYH6, MYH7, MYH7B, MYL12A, MYL12B, MYL3, MYL4, MYL6, MYL7, MYL9, MYSM1, MZT2B, N4BP2L2, NACA, NAP1L1, NASP, NBDY, NDN, NDUFA1, NDUFA11, NDUFA12, NDUFA13, NDUFA2, NDUFA3, NDUFA5, NDUFA6, NDUFA8, NDUFAB1, NDUFAF3, NDUFB1, NDUFB10, NDUFB11, NDUFB2, NDUFB3, NDUFB4, NDUFB5, NDUFB7, NDUFB9, NDUFC1, NDUFC2, NDUFS3, NDUFS5, NDUFS6, NDUFS7, NDUFS8, NDUFV2, NEDD8, NES, NFU1, NHP2, NICOL1, NIFK, NKTR, NME1, NME4, NOL7, NOP10, NPC2, NPEPPS, NPM1, NPPA, NPPB, NUCKS1, NUCLEOLIN, NUTF2, OAZ1, OST4, OSTC, P4HB, PA2G4, PAIP1, PAIP2, PAK2, PARK7, PAXBP1, PCBD1, PCMT1, PDCD5, PDE4DIP, PDIA3, PDLIM1, PEBP1, PFDN5, PFKP, PFN1, PGAM1, PGAM2, PGK1, PGM1, PHB1, PHB2, PHC3, PHPT1, PIAS2, PIK3C2A, PKM, PKN2, PLN, PLOD2, PMPCB, PNISR, PNRC1, POLR1D, POLR2E, POLR2J, POLR2L, POMP, PPA1, PPDPF, PPFIA4, PPIA, PPIB, PPIC, PPM1G, PPP1R14B, PPP1R7, PPP1R9A, PPP6R2, PRDX1, PRDX2, PRDX3, PRDX4, PRDX5, PRDX6, PRELID1, PRH1, PRP4K, PRSS35, PRXL2A, PSMA2, PSMA5, PSMA7, PSMB1, PSMB3, PSMB5, PSMB6, PSMB7, PSMC1, PSMC5, PSMD7, PSMD8, PSME2, PTGES3, PTMA, PTMS, PTN, PTTG1, PUF60, PYURF, QKI, RAB11A, RAB13, RAB2A, RAB3IP, RABAC1, RAC1, RACK1, RAD21, RAD23A, RALY, RAN, RANBP1, RBM24, RBM25, RBM3, RBM39, RBM6, RBP1, RBX1, REEP3, RERE, RGS5, RHOA, RHOC, RNF207, RNF7, RNMT, RNPC3, ROMO1, RPL10, RPL10A, RPL11, RPL12, RPL13, RPL13A, RPL14, RPL15, RPL18, RPL18A, RPL19, RPL21, RPL22L1, RPL23, RPL23A, RPL24, RPL26, RPL26L1, RPL27, RPL27A, RPL28, RPL29, RPL3, RPL30, RPL32, RPL34, RPL35, RPL35A, RPL36, RPL36AL, RPL37, RPL39, RPL4, RPL41, RPL5, RPL6, RPL7, RPL7A, RPL8, RPL9, RPLP0, RPLP1, RPLP2, RPS10, RPS11, RPS12, RPS13, RPS14, RPS15, RPS15A, RPS16, RPS17, RPS18, RPS19, RPS19BP1, RPS2, RPS20, RPS21, RPS23, RPS24, RPS26, RPS27A, RPS27L, RPS28, RPS29, RPS3, RPS3A, RPS4X, RPS4Y1, RPS5, RPS6, RPS7, RPS8, RPS9, RPSA, RSRP1, RTF2, RTL8C, RTN3, RTN4, RTRAF, RWDD1, S100A13, S100A16, SAP18, SARAF, SBDS, SCAND1, SDHB, SEC11A, SEC61G, SELENOF, SELENOH, SELENOK, SELENOT, SELENOW, SERBP1, SERF2, SERINC1, SET, SF3B5, SF3B6, SFRP1, SH3BGRL3, SHPRH, SIPA1L1, SIVA1, SKP1, SLC1A3, SLC25A11, SLC25A3, SLC25A37, SLC25A5, SLC25A6, SLC38A2, SLC8A1, SLCO3A1, SMARCA5, SMC3, SMDT1, SMIM26, SMIM30, SMPX, SMS, SNAPIN, SNRNP70, SNRPB, SNRPC, SNRPD1, SNRPD2, SNRPE, SNRPF, SNRPG, SNRPN, SNU13, SNX3, SOD1, SORBS2, SPAG7, SPARC, SPCS1, SRP14, SRP9, SRSF1, SRSF3, SSB, SSBP1, SSR2, SSR3, SSR4, ST13, STMN1, STMP1, STOML2, STUB1, SUB1, SUCLG1, SUDS3, SUMO2, SYNC, TAF10, TAGLN, TANC2, TARBP1, TAX1BP1, TAX1BP3, TBCA, TBCB, TCEA3, TCEAL8, TECRL, THOC7, TIMCC, TIMM13, TIMM17B, TIMM8B, TIMMDC1, TIMP1, TMA7, TMEM141, TMEM14B, TMEM14C, TMEM230, TMEM256, TMEM258, TMEM263, TMEM50A, TMSB10, TMSB4X, TNNC1, TNNI1, TOB1, TOMM20, TOMM22, TOMM7, TOP2A, TPI1, TPM1, TPT1, TRA2A, TRAPPC1, TRAPPC6A, TRH, TRIM73, TRIR, TRMT112, TSC22D1, TSTD1, TTC14, TUBA1A, TUBA1B, TUBB, TUFM, TUT4, TXN, TXNL4A, TYMS, UBA52, UBB, UBC, UBE2G2, UBE2M, UBE2S, UBE2V1, UBL5, UPF2, UQCC2, UQCR10, UQCR11, UQCRB, UQCRFS1, UQCRH, UQCRQ, UROD, USP34, UTY, VBP1, VCP, VDAC1, VDAC2, VEGFA, VEGFB, VEZT, VIM, VKORC1, VPS13A, VPS28, VTI1B, WAC, WASF2, WDR73, WDR83OS, WSB1, XRCC5, YBX1, YBX3, YWHAB, YWHAE, YWHAH, YWHAQ, YWHAZ, ZCCHC17, ZFR, ZFYVE16, ZMAT2, ZNF207, ZNF431, ZNF638, ZNHIT1, ZRANB2
Column: 41467_2024_50224_MOESM5_ESM.xlsx-Data-Cluster5

Genes (213): ACTA2, ANLN, ANP32B, ANP32E, ARHGAP11A, ARL6IP1, ASPM, ATAD2, AURKA, AURKB, BANF1, BIRC5, BUB1, BUB1B, BUB3, CALM2, CALM3, CBX1, CBX5, CCDC18, CCDC88A, CCNA2, CCNB1, CCNB2, CCNF, CCT5, CDC20, CDC25B, CDC27, CDCA2, CDCA3, CDCA8, CDK1, CDK5RAP2, CDKN1A, CDKN3, CENPA, CENPE, CENPF, CENPH, CENPK, CENPN, CENPW, CEP55, CEP70, CIP2A, CIT, CKAP2, CKAP2L, CKAP5, CKS1B, CKS2, CNTRL, CRYBG3, CSRP3, DBF4, DBI, DDX39A, DEK, DEPDC1, DLGAP5, DMD, DTYMK, DUT, DYNLL1, ECI2, ECT2, EMC10, EMC9, FANCI, FN1, FOXM1, FTL, G2E3, GAS2L3, GTSE1, H1-10, H2AX, H2AZ1, H2AZ2, HDGF, HINT1, HJURP, HMGB1, HMGB2, HMGB3, HMGN2, HMMR, HNRNPA1, HNRNPA2B1, HNRNPA3, HNRNPH3, HNRNPM, HNRNPR, HP1BP3, HRC, HSP90AA1, HSP90B1, HSPD1, ILF2, JPT1, KIF11, KIF14, KIF18A, KIF20A, KIF20B, KIF22, KIF23, KIF2C, KIF4A, KIFC1, KMT5A, KNL1, KNSTRN, KPNA2, LBR, LDB3, LMNB1, LMNB2, LSM4, LSM5, MAD2L1, MAP3K20, MAZ, MGST1, MIS18BP1, MKI67, MRPL51, MXD3, MYBPC3, MYEF2, MYH10, MZT1, NCAPD2, NCAPG, NDC80, NEK2, NPPB, NSD2, NT5DC2, NUCKS1, NUDT1, NUF2, NUSAP1, PBK, PCLAF, PCM1, PHF19, PIF1, PIMREG, PLIN3, PLK1, PLK2, PLN, PPIA, PRC1, PRKDC, PRR11, PSIP1, PTGES3, PTMS, PTTG1, RACGAP1, RAD21, RAN, RANGAP1, RBMX, RHEB, RRM1, RUVBL2, S100A11, SACK1D, SAPCD2, SFPQ, SGO1, SGO2, SHCBP1, SKA2, SMC1A, SMC2, SMC4, SMS, SNRPG, SPAG5, SPC24, SPC25, SPDL1, SRSF3, STIP1, STMN1, TACC3, TARDBP, TCAP, TMPO, TOP2A, TPX2, TRIP13, TROAP, TTK, TUBA1B, TUBA1C, TUBB, TUBB4B, TUBB6, TYMS, UBB, UBE2C, UBE2S, UBE2T, WSB1, XPO1, YBX1, ZWINT
Column: 41467_2024_50224_MOESM5_ESM.xlsx-Data-Cluster6

Genes (283): ACYP1, ADAMTS6, ALYREF, ANKRD1, ANLN, ANP32B, ANP32E, ARHGAP11A, ARL6IP1, ASF1B, ASPM, ATAD2, ATAD5, AURKA, AURKB, BARD1, BIRC5, BLM, BRCA1, BRCA2, BRIP1, BTG3, BUB1, BUB1B, BUB3, C21orf58, CACYBP, CALM2, CBX5, CCDC14, CCDC34, CCNA2, CCNB1, CCNB2, CCP110, CDC20, CDC6, CDCA2, CDCA5, CDCA8, CDK1, CDK5RAP2, CDKN3, CDT1, CENPE, CENPF, CENPH, CENPK, CENPM, CENPN, CENPU, CENPW, CENPX, CEP55, CEP78, CHAF1A, CHEK1, CIP2A, CKAP2, CKAP2L, CKAP5, CKS1B, CKS2, CLSPN, CMC2, CSE1L, DBF4, DBI, DDX39A, DEK, DEPDC1, DHFR, DLGAP5, DMD, DNAJC9, DNMT1, DTL, DTYMK, DUT, DYNC2I2, ECT2, EEF1B2, EIF1AX, EMC10, ESCO2, FADS1, FAM111B, FANCD2, FANCI, FBXO5, FDPS, FEN1, FOXM1, FTL, GGH, GINS1, GINS2, GLO1, GMNN, GMPS, GTSE1, H1-10, H1-2, H1-3, H1-4, H1-5, H2AC11, H2AC12, H2AC20, H2AX, H2AZ1, H2AZ2, H3C2, H3C8, H4C3, HAT1, HELLS, HINT1, HJURP, HMGB1, HMGB2, HMGB3, HMGN2, HMGN5, HMMR, HNRNPA2B1, HNRNPAB, HNRNPD, HSP90AA1, HSPD1, IDH2, IDI1, IFT25, ITGB3BP, JPT1, KIF11, KIF14, KIF18A, KIF20B, KIF22, KIF23, KIF2C, KIF4A, KIFC1, KNL1, KPNA2, KPNB1, KRT19, LDB3, LIG1, LMNB1, LMNB2, LSM3, LSM4, MAD2L1, MCM10, MCM2, MCM3, MCM4, MCM5, MCM6, MCM7, MCM8, MEIS2, MIS18BP1, MKI67, MMS22L, MND1, MSH2, MYBL2, MYBPC3, MYH10, MYH7B, MZT1, NAP1L4, NASP, NCAPD2, NCAPG, NCAPG2, NCAPH, NDC80, NSD2, NT5DC2, NUCKS1, NUDT1, NUF2, NUSAP1, ORC6, PA2G4, PAICS, PAXX, PBK, PCLAF, PCNA, PGP, PLK1, PLK2, PLN, POLD3, POLE3, POLQ, PPIA, PPM1G, PRC1, PRIM1, PRKDC, PRR11, PSIP1, PSMC3, PTGES3, PTMA, PTTG1, PXMP2, RACGAP1, RAD21, RAD51AP1, RAN, RANBP1, RBBP7, RFC2, RFC3, RFC4, RPA2, RPA3, RPL39L, RRM1, RRM2, RSRP1, S100A11, SACK1D, SAE1, SGO1, SGO2, SIVA1, SKA2, SKA3, SMC1A, SMC2, SMC3, SMC4, SMCHD1, SNRPB, SNRPD1, SNRPE, SPAG5, SPC24, SPC25, SPDL1, SRSF2, SRSF3, SRSF7, SSRP1, STMN1, SUMO2, SUPT16H, TACC3, TCAP, TFAM, TFDP1, TIMELESS, TK1, TMEM97, TMPO, TOP2A, TPR, TPX2, TTK, TUBA1B, TUBB, TUBB4B, TYMS, UBE2C, UBE2S, UBE2T, USP1, VRK1, WDR76, WSB1, XPO1, XRCC5, YBX1, YWHAH, ZWINT
Column: 41467_2024_50224_MOESM5_ESM.xlsx-Data-Cluster7

Genes (683): ABLIM1, ABRACL, ACIN1, ACO2, ACOT11, ACOT13, ACTB, ACTC1, ACTG1, ACTL6A, ACTN2, ACTR2, ADPRHL1, AGL, AKAP12, ALPK2, ALPK3, AMOTL1, ANKRD1, ANKRD11, ANP32A, ANP32B, ANP32E, ANXA1, ANXA2, ANXA6, APOBEC2, ARHGAP11A, ARHGAP29, ARL4C, ARL6IP1, ASB2, ASPH, ASPM, ATAD5, ATP13A3, ATP1A1, ATP1B1, ATP2A2, ATP2B4, ATP5F1A, ATP5F1B, ATP5MC1, ATP5MC3, ATP5ME, ATP5PF, ATP5PO, AURKA, AURKB, BASP1, BAZ1B, BCAT1, BCLAF1, BCO2, BIRC5, BMP5, BNIP3, BOD1, BRCA2, BRD7, BTG3, BUB1, BUB1B, BUB3, BZW1, BZW2, C11orf58, C7, CACNA1C, CACNB2, CALD1, CALM1, CALM2, CALR, CAP1, CAP2, CBX1, CBX5, CCDC141, CCDC69, CCDC80, CCN2, CCNA2, CCNB1, CCNB2, CCNG2, CCNI, CCT5, CD24, CD9, CDC20, CDC50A, CDCA2, CDCA3, CDCA8, CDH1, CDK1, CDK4, CDK5RAP2, CDKN3, CENPA, CENPE, CENPF, CENPH, CENPK, CENPU, CENPW, CEP55, CFL1, CHCHD10, CHEK1, CISD1, CKAP2, CKAP4, CKAP5, CKM, CKS1B, CKS2, CLDN4, CLIC1, CLSPN, CLTA, CMYA5, CNIH4, CNN2, CNN3, CNTRL, COL18A1, COL1A1, COL1A2, COL3A1, COL4A2, CORIN, COTL1, COX5A, COX5B, COX6B1, COX6C, COX7B, COX7C, COXFA4, CREM, CRIP2, CRYAB, CSRP3, CTCF, CTNNA3, DBF4, DBI, DBN1, DCN, DCP2, DDAH2, DDX6, DEK, DENND5B, DEPDC1, DEPDC1B, DGUOK, DIAPH3, DKK3, DLGAP5, DLK1, DMD, DNAJC8, DNAJC9, DNMT1, DTYMK, ECT2, EEF1A2, EFNB2, EIF1AX, EIF1B, EIF4G2, EIF5, EMC10, EMILIN2, ENAH, ENO3, ENTREP1, ENY2, EPCAM, ERBB2, ERBB4, ETFB, ETV1, EVA1B, EZR, FABP3, FAM107B, FAM162A, FANCI, FARP1, FBL, FBLN1, FBN2, FBXO32, FBXO5, FHL2, FHOD3, FILIP1, FITM1, FLNC, FN1, FNBP1L, FSD2, FTL, FUBP1, FXYD1, FXYD6, G2E3, GAPDH, GATA4, GINS2, GJA3, GMNN, GNAI2, GNAI3, GNB1, GOT1, GPC3, GPI, GSTP1, GTSE1, H1-10, H1-2, H1-3, H1-4, H1-5, H2AC12, H2AC20, H2AX, H2AZ1, H2AZ2, H3-3A, H3-3B, H4C3, HACD1, HACD3, HAND1, HAND2, HCN4, HDGF, HELLS, HES1, HES4, HEY2, HIF3A, HIPK3, HJURP, HK1, HMGA1, HMGA2, HMGB1, HMGB2, HMGB3, HMGN1, HMGN2, HMGXB4, HMMR, HNRNPA0, HNRNPA1, HNRNPA2B1, HNRNPA3, HNRNPC, HNRNPD, HNRNPDL, HNRNPF, HNRNPH3, HNRNPK, HNRNPM, HNRNPR, HNRNPU, HP1BP3, HRC, HSF1, HSP90AA1, HSP90B1, HSPA13, HSPA5, HSPB3, HSPB7, HTATSF1, ID1, ID2, ID3, IER2, IER5L, IGDCC3, IGF2BP1, IGFBP2, IGFBP3, IKBIP, ILF2, INCENP, IQGAP1, IRX4, ITGB3BP, JPT1, KCNH7, KCTD12, KDELR1, KHDRBS1, KIF11, KIF14, KIF15, KIF20A, KIF20B, KIF22, KIF23, KIF26B, KIF2C, KIF4A, KIF5B, KIFC1, KLF3, KLF6, KNL1, KNSTRN, KPNA2, KRAS, KRT18, KRT19, KRT8, LAMA2, LAMA4, LAMB2, LAPTM4B, LASP1, LBH, LBR, LDB3, LIMA1, LITAF, LMAN1, LMNB1, LMNB2, LMO7, LMOD2, LRRC49, LSM3, LSM4, LSM5, LSM6, LSM7, LSM8, LUM, MAD2L1, MAML2, MANF, MAP3K20, MAP4K4, MARCKS, MARCKSL1, MASP1, MB, MCL1, MCRIP2, MDFI, MDH1, MDH2, MEF2A, MEF2C, MEST, MGST3, MIS18A, MIS18BP1, MITF, MKI67, MLF1, MLIP, MMP15, MORF4L2, MRPL51, MSH6, MT-ATP6, MT-ATP8, MT-CO1, MT-CO2, MT-CO3, MT-CYB, MT-ND1, MT-ND2, MT-ND3, MT-ND4, MT-ND4L, MT-ND5, MT2A, MTFR1L, MTUS1, MTUS2, MYBL2, MYBPC3, MYH10, MYH6, MYH7, MYH7B, MYL3, MYL4, MYL7, MYL9, MYLK3, MYOCD, MYOM1, MYOZ2, MZT1, N4BP2, NASP, NAV1, NCAPD2, NCAPG, NDC80, NDRG2, NDUFS2, NDUFV3, NEBL, NEK2, NEXN, NHERF1, NID2, NKX2-5, NNT, NOTCH3, NPM1, NPPA, NPPB, NR2F1, NR2F2, NREP, NUCKS1, NUCLEOLIN, NUDCD2, NUDT1, NUDT4, NUF2, NUSAP1, OBSCN, ORC6, PABPC1, PAM, PAPSS1, PBK, PCLAF, PDE4DIP, PDGFD, PDHA1, PDIA3, PDIA4, PDIA6, PDK1, PDLIM1, PDLIM5, PFKP, PFN2, PGAM2, PGK1, PGRMC1, PHAX, PHGDH, PHIP, PKIA, PKP2, PLK1, PLN, PLXNA4, PNN, PNRC2, POLR2A, POPDC1, POPDC2, PPIA, PPM1K, PPP1R12B, PPP1R14C, PPP1R16A, PPP1R1A, PPP4C, PRC1, PRDX2, PRELID1, PRKAG2, PROX1, PRR11, PRRC2C, PRTG, PSIP1, PSMA4, PSMA7, PSMB1, PSMB2, PSMC3, PTBP1, PTBP3, PTGES3, PTMA, PTMS, PTN, PTTG1, PYGM, QKI, RAB11FIP1, RAB3IP, RAC1, RAD21, RAD51AP1, RAI14, RALY, RAN, RANBP1, RBM17, RBM20, RBM24, RBM3, RBM38, RBMX, RBPMS, RBPMS2, RCAN2, RCN1, RCN2, RFC3, RFC4, RHOQ, RHOU, RIF1, RND3, RNF207, RPA3, RPL27A, RPS19, RPS20, RPS3, RPS6, RRAD, RRBP1, RRM1, RRM2, RYR2, S100A10, S100A11, SAE1, SAT1, SC5D, SDHA, SEC61B, SEC62, SELENOW, SEM1, SERBP1, SESN3, SET, SF3A3, SF3B2, SFPQ, SGO1, SGO2, SH3BGR, SH3BGRL3, SH3PXD2A, SINHCAF, SIVA1, SKA2, SKIL, SLC25A4, SLC3A2, SLC8A1, SLCO3A1, SMARCA5, SMARCC1, SMC1A, SMC3, SMC4, SMC5, SMPX, SMYD1, SNRPB, SNRPD1, SNRPD2, SNRPE, SNRPF, SNRPG, SNTA1, SNW1, SORBS2, SOX4, SPARC, SPATS2L, SPC25, SPDL1, SPEG, SPHKAP, SQLE, SRP72, SRP9, SRSF3, SRSF4, SRSF7, SRSF9, SSR2, SSRP1, STK39, STMN1, SUCO, SULF1, SUMO2, SUPT16H, SVIL, SYNCRIP, SYNPO2L, TACC3, TAGLN2, TCAP, TCEA1, TCEA3, TCF4, TECRL, TGFBI, TGFBR1, TGIF1, TGM2, THRAP3, TKT, TLE4, TM9SF3, TMBIM6, TMEM38A, TMEM97, TMOD1, TMOD3, TMPO, TMSB10, TMSB15A, TMSB4X, TNNC1, TNNI1, TNNT2, TOP2A, TOP2B, TPBG, TPI1, TPM3, TPM4, TPR, TPX2, TRAM1, TRDN, TRH, TROAP, TTK, TTN, TUBA1B, TUBA1C, TUBB, TUBB2B, TUBB4B, TXNDC12, TYMS, U2SURP, UBE2C, UBE2I, UBE2S, UBE2T, UBL3, UCHL1, UGP2, UNC45B, UQCRB, UQCRC2, USP1, VCAM1, VCAN, VEGFA, VIM, VRK1, WASF1, WFDC2, XIRP1, XRCC5, YEATS4, YWHAE, ZCRB1, ZNF706, ZWINT
Column: 41467_2024_50224_MOESM5_ESM.xlsx-Data-Cluster8

Genes (580): A1BG, ABLIM1, ACLY, ACO2, ACTA2, ACTB, ACTC1, ACTG1, ACTN2, ACTN4, ACTR2, ACTR3, ADAM19, ADAMTS6, ADAMTS9, ADCY5, ADPRHL1, ADRM1, AGL, AHNAK, AKAP12, ALCAM, ALPK2, ANXA2, ANXA5, AP2S1, APOBEC2, APRT, ARF1, ARF5, ARGLU1, ARHGDIA, ARHGDIB, ARPC1B, ARPC2, ARPC3, ARPC4, ARPC5, ASB2, ASPH, ATOX1, ATP1A1, ATP1B1, ATP2A2, ATP5F1A, ATP5F1B, ATP5MC3, ATP5PO, ATP6V0E1, B2M, BAMBI, BAX, BCAM, BCAP31, BCL10, BEX1, BMP5, BMP7, BNIP3, BRI3, BZW1, BZW2, C11orf96, C12orf57, CACNA1C, CACNB2, CADM1, CADPS, CALD1, CALM1, CALR, CAP1, CAP2, CAPNS1, CASZ1, CAVIN1, CAVIN3, CCDC141, CCDC69, CCND1, CCT5, CD276, CD63, CD81, CD9, CD99, CDC42, CDC50A, CDH13, CDK6, CDKN1A, CDV3, CFL1, CGNL1, CHCHD10, CISD1, CKM, CLDND1, CLIC1, CLTA, CMPK1, CMYA5, CNIH4, CNN1, CNN3, COL18A1, COL1A1, COL2A1, COL4A1, COL4A2, COL5A2, COL6A1, COMT, CORIN, COTL1, COX5A, COX5B, COX6A2, COX7B, COX7C, CPEB4, CPVL, CRABP2, CRIM1, CRYAB, CSRP2, CSRP3, CSTB, CTNNA3, CTSV, CYBA, DAD1, DBI, DDAH2, DEGS1, DENND5B, DMD, DMKN, DNAJC1, DOK4, DPYSL3, DSP, DSTN, DYNLL1, ECE1, EDIL3, EDNRA, EEF1A2, EFNB2, EGFL7, EIF1, EIF1B, EIF4E2, ELK3, EMC10, EMILIN2, EMP2, ENAH, ENDOG, ENO3, ENTREP1, EPB41L3, ERBB2, ERBB4, ESRRG, ETS1, ETV1, EVA1B, EZR, F2R, FADS2, FAM107B, FAM162A, FAM89B, FBN2, FCGRT, FDPS, FERMT2, FGF13, FHL2, FHOD3, FIGN, FILIP1, FITM1, FKBP1A, FLNA, FLNB, FLT1, FREM2, FSCN1, FSD2, FTH1, FTL, FXYD1, GADD45B, GAS6, GCNT2, GDF15, GDI2, GJA1, GJA3, GNAI1, GNAI2, GNAI3, GNB1, GNG11, GNG2, GOT1, GPI, GPX8, GSTP1, GUCY1A1, GUK1, HAND1, HAPLN1, HCN4, HERPUD1, HES1, HIF3A, HIPK3, HLA-B, HLA-C, HLA-E, HM13, HMGCR, HRC, HSP90B1, HSPA5, HSPA8, HSPB1, HSPB3, HSPB7, HSPD1, ID3, ID4, IER2, IFITM2, IFITM3, IGFBP3, IGFBP5, IGFBP7, IKBIP, IL32, IQGAP1, IRX3, IRX4, ITGA1, ITGB1, ITM2B, ITPRID2, JAK1, JUNB, JUND, KDELR2, KDR, KIF13A, KIF26B, KIF5B, KLF3, KLF6, KLHL23, KRT10, KRT18, KRT8, LAMA2, LAMA4, LAMB1, LAPTM4A, LASP1, LDB3, LGALS1, LIMA1, LIMS1, LMO2, LMO4, LMO7, LMOD2, LOXL2, LRRC49, MAGED2, MAN1A1, MANF, MAP1B, MAP1LC3B, MAP3K20, MAP4K4, MARCKS, MARCKSL1, MB, MCC, MDH1, MECOM, MED10, MEF2A, MEF2C, MESD, MICAL2, MITF, MLIP, MMP14, MOXD1, MPPED2, MSN, MT-CO1, MT-CO2, MT-CO3, MT-ND1, MT-ND2, MT-ND3, MT-ND4, MT-ND4L, MT-ND6, MTSS1, MTUS2, MVD, MYADM, MYBPC3, MYDGF, MYH6, MYH7, MYH7B, MYH9, MYL12A, MYL12B, MYL3, MYL4, MYL6, MYL7, MYL9, MYLK, MYLK3, MYO10, MYO18B, MYOCD, MYOM1, MYOZ2, NAV1, NCAM1, NDUFB1, NDUFS6, NDUFV1, NDUFV3, NEBL, NEDD9, NEXN, NID2, NIPSNAP2, NKX2-5, NNT, NOP10, NPPA, NPPB, NPR3, NREP, NRP1, NRP2, NTAN1, NUTF2, OBSCN, OBSL1, OST4, P3H1, P4HB, PAK2, PAPSS1, PAPSS2, PDE4DIP, PDGFA, PDHA1, PDIA3, PDIA4, PDIA6, PDK1, PDLIM1, PDLIM2, PDLIM5, PEA15, PFDN2, PFKM, PFKP, PFN1, PGAM2, PGM1, PHLDA1, PHLDA2, PKP2, PLCXD3, PLEKHA5, PLK2, PLN, PLOD2, PLS3, PLXNA4, POMP, PON2, POPDC2, PPIA, PPIB, PPM1K, PPP1R12B, PPP1R14B, PPP1R14C, PPP1R16A, PPP1R18, PPP1R1A, PPP4C, PRDX2, PRELID1, PRKAA2, PRKAG2, PROX1, PRSS23, PSMA7, PSMB2, PSMD8, PTGES3, PTMA, PTMS, PTPRD, PTPRK, PYGM, RAB13, RAB2A, RAB32, RAB3IP, RAB5C, RABAC1, RAC1, RALA, RAMP2, RAP1B, RBM24, RBM3, RBM38, RBPMS2, RCN1, RDH11, RGL1, RGS3, RGS5, RHOA, RHOC, RHOQ, RND3, RNF207, RPL28, RPS19, RPS27L, RRBP1, RYR2, S100A10, S100A11, S100A13, S100A6, SCD, SCUBE3, SDHA, SEC61B, SEC61G, SEC62, SELENOH, SELENOS, SEM1, SERF2, SERP1, SERPINH1, SFRP1, SH3BGR, SH3BGRL3, SH3BP5, SHISA5, SLC1A3, SLC25A24, SLC25A4, SLC8A1, SLCO3A1, SMIM12, SMPX, SMTNL2, SMYD1, SNAP23, SNRPB, SNRPD1, SNTA1, SOBP, SOD2, SORBS2, SPARC, SPATS2L, SPCS3, SPEG, SPHKAP, SPRY1, SQLE, SRI, SRP72, SRSF9, STK39, STMN1, SUB1, SUMO2, SVIL, SYNE2, SYNPO2L, TAGLN, TAGLN2, TBCB, TBX5, TCAP, TCEA3, TCEAL9, TCF4, TCP1, TECRL, TENM4, TFPI, TGFB2, TIMP1, TKT, TLN1, TM4SF1, TM9SF3, TMA7, TMED9, TMEM165, TMEM219, TMEM245, TMEM38A, TMEM50A, TMOD1, TMSB10, TMSB4X, TNFAIP3, TNFRSF12A, TNFRSF19, TNFRSF1A, TNNC1, TNNI1, TNNI3, TNNT2, TPM2, TPM3, TPM4, TRDN, TRH, TRIM55, TSHZ2, TSPO, TSTD1, TTN, TUBA1A, TUBA1B, TUBA1C, TUBB, TUBB2A, TUBB2B, TUBB6, TXN, UBA52, UBC, UBE2J1, UCHL1, UFM1, UNC45B, UQCRC2, USP13, USP28, VCAM1, VCAN, VEGFA, VIM, WDR1, XIRP1, XPO4, YWHAB, YWHAZ, ZEB2, ZFP36L1, ZNF706, ZYX
Column: 41467_2024_50224_MOESM5_ESM.xlsx-Data-Cluster9

Genes (399): AAMDC, ABLIM1, ACOT11, ACTA2, ACTC1, ACTL6A, ACTN2, ADAMTS1, ADCY6, AGL, AHNAK, AKAP13, AKAP9, AKIRIN2, ALCAM, ALPK2, ALPK3, ANK2, ANKRD1, ANXA6, APLP2, APP, ARGLU1, ARL6IP1, ARPC3, ASB2, ASPH, ATF4, ATP13A3, ATP1A1, ATP2A2, ATP5F1A, ATP5F1B, ATP5F1D, ATP6V1G1, ATXN7L3B, BASP1, BCAM, BCL7A, BEX1, BEX2, BLOC1S6, BMP2, BMP5, BNIP3, BZW1, BZW2, C11orf58, C18orf32, C1orf122, C7, CACNA1C, CACNB2, CADM1, CALM1, CAMK2N1, CAMLG, CAP2, CASP3, CAST, CCDC141, CCDC167, CCDC50, CCDC69, CDC42, CDC42EP3, CDKN1C, CECR2, CEP126, CGNL1, CHCHD10, CKM, CLIC1, CLTA, CLU, COL18A1, COL4A1, COL4A2, CORIN, CRABP2, CRYAB, CSRP2, CTNNA3, CWC15, CXXC5, DAD1, DDAH2, DDIT3, DDIT4, DDX1, DENND5B, DGUOK, DHX40, DICER1, DMD, DMKN, DNAJA1, DNAJB6, DNALI1, DST, DYNLL2, EAPP, EHD4, EIF1, EIF4A2, EIF4G2, EIF5, EMC10, ENAH, ENO2, ENO3, ENTREP1, EPC1, ERBB4, FABP3, FAM32A, FBN2, FHL2, FHOD3, FILIP1, FITM1, FLNC, FREM2, FTL, FXYD6, GAPDH, GATA4, GCNT2, GLRX5, GNAI1, GNG5, GOT1, GPATCH8, GRHPR, GSN, H1-10, H2AZ1, H3-3B, HACD1, HADHA, HAND1, HAND2, HCN4, HEY2, HIF3A, HK1, HMGCS1, HNRNPDL, HOMER3, HRC, HSBP1, HSP90AA1, HSPB3, HSPB7, HSPB8, HSPG2, HTRA1, ID1, ID3, IDH2, IER2, IER5L, INPP5A, IP6K2, IRX4, JUND, KDR, KIF26B, KIF2A, KIF5C, KLF6, KMT2A, KMT2E, KRT19, LAMA2, LAMA4, LAMB2, LCOR, LDB3, LDHA, LIMD2, LIN7C, LMO7, LMOD1, LMOD2, LNPEP, LSM7, LTBP1, MACF1, MAP3K20, MAPK6, MARCKS, MARCKSL1, MASP1, MATN2, MB, MDH1, MDH2, MEF2A, MEF2C, METRN, MGST3, MICAL3, MITF, MOXD1, MPDZ, MRPL36, MRPS25, MSRB3, MT-ND1, MTUS1, MYBPC3, MYH6, MYH7, MYH7B, MYL3, MYL4, MYL7, MYL9, MYLK3, MYOCD, MYOM1, MYOZ2, NAV1, NDRG2, NEBL, NEXN, NICOL1, NID2, NIPSNAP1, NKX2-5, NNT, NPPA, NPPB, NPTN, NR2F2, NREP, NRIP1, NRP1, NRP2, NUDT4, OBSCN, P4HTM, PAFAH1B3, PAK2, PCDHB2, PDE4DIP, PDGFD, PDK1, PDLIM5, PEX39, PFDN2, PFDN4, PFKP, PGK1, PGM1, PHPT1, PKP2, PLCXD3, PLN, POLR2I, POLR2K, POLR2L, POPDC1, POPDC2, PPIC, PPM1K, PPP1R12B, PPP1R14C, PPP1R16A, PRSS35, PSENEN, PSIP1, PSMA4, PSMA7, PTGES3, PTMA, PTMS, QKI, RAB3IP, RALA, RBM24, RBM38, RBP1, RBPMS, RBPMS2, RCN2, RHOB, RHOC, RHOQ, RHOU, RPAIN, RRAD, RSRC2, RYR2, S100A10, S100A11, S100A4, SARAF, SC5D, SCAND1, SCUBE3, SDHA, SEC61B, SEC62, SEMA6A, SERINC1, SET, SFRP1, SH3BGR, SH3BGRL3, SINHCAF, SIPA1L2, SLC16A12, SLC25A4, SLC3A2, SLC8A1, SLCO3A1, SMIM14, SMPX, SMYD1, SNCG, SNRPB, SNRPD1, SNRPF, SNTA1, SORBS2, SOX4, SPHKAP, SRP9, SRSF3, SRSF5, SRSF9, STARD4, STK39, STMN1, SUMO2, SVBP, SVIL, SYNE2, TAGLN, TAGLN2, TBX5, TCAF1, TCAP, TCEA3, TCEAL5, TCEAL7, TECRL, TERF2IP, TGM2, THUMPD1, TIMP3, TLE4, TLN2, TMEM245, TMEM258, TMOD1, TMOD3, TMSB10, TMSB4X, TNFRSF12A, TNNC1, TNNI1, TNNT2, TPI1, TPM1, TPM2, TPM3, TRA2B, TRAF4, TRDN, TRIM24, TRIM55, TTN, TUBA1A, TUBB2A, TUBB2B, TXN, UACA, UBE2V2, UBXN1, UCHL1, UNC45B, USP28, VAMP2, VCAM1, VCAN, XIRP1, XPO4, YWHAH, YWHAQ, YWHAZ, ZC3H13, ZEB2, ZFHX4, ZNF326, ZNF503, ZNF706
Column: 41467_2024_50224_MOESM5_ESM.xlsx-Data-Cluster10

Paper: PMC11251028 (part 2 of 2)
